Gene lists read by software from the paper's tables and supplementary files (Rummagene). Names were converted to human gene symbols, whatever the organism studied; row order is not kept.

Genes (6): ATP5PF F2 F3 F5 F7 F8
Column: 41120_2019_Article_30.nxml--Unnamed_0
Caption: reconstitution were subjected to various evaluation parameters. Observations of these are given in Table **4**  Evaluation of dry syrup formulations of composition C3 of coated KClFormulationF1F2F3F4F5F6F7F8

Paper: PMC6421559
